Gene lists read by software from the paper's tables and supplementary files (Rummagene). Names were converted to human gene symbols, whatever the organism studied; row order is not kept.

Genes (9): POU3F2 TCF4 FMR1 STAT3 CASC3 GAPDH MEIS1 OGG1 CDK6
Column: 41598_2019_Article_49124.nxml--GENES_miRNAs
Caption: The relative expression of the selected gene and miRNA was determined by following the **2**  Genes and microRNA primer sequenceSTAT3ReversePOU3F2MEIS1TCF4CDK6CASC3OGG1FMR1GAPDH(House Keeping gene)hsa-miR-590-3phsa-miR-1261hsa-miR-298hsa-mir-301bU6 snRNA

Paper: PMC6726613
